Source: Rummagene, which extracts columns of genes from supplementary tables. Genes are given as human symbols even where the study used another organism, and not in the table's order.

Genes (1448): AAK1, ABCA1, ABCA12, ABCA13, ABCA2, ABCA7, ABCC4, ABL1, ABL2, ACAP2, ACHE, ACKR2, ACKR3, ACKR4, ACSL3, ACTB, ACTG1, ACTN2, ACTR1A, ADAMTS9, ADCY1, ADGRB1, ADGRE2, ADIPOQ, ADM, ADORA1, ADORA2A, ADORA2B, ADRA1A, ADRA2A, ADRB2, AGAP2, AGER, AHI1, AHSG, AIF1, AKAP5, AKT2, AKTIP, ALMS1, ALOX15, ALS2, AMN, AMPH, ANGPT1, ANK1, ANK2, ANK3, ANKFY1, ANKRD13A, ANKRD13B, ANKRD13D, ANKRD27, ANKRD50, ANO6, ANXA11, ANXA2, ANXA3, ANXA8, ANXA8L1, AP1AR, AP1B1, AP1G1, AP1G2, AP1M1, AP1M2, AP1S1, AP1S2, AP1S3, AP2A1, AP2A2, AP2B1, AP2M1, AP2S1, AP3B1, AP3B2, AP3D1, AP3M1, AP3M2, AP3S1, AP3S2, AP4B1, AP4E1, AP4M1, AP4S1, AP5B1, AP5M1, AP5S1, AP5Z1, APBA1, APELA, APLN, APLP1, APOA1, APOA2, APOA5, APOBR, APOC1, APOC2, APOC3, APOE, APP, APPL1, APPL2, ARAP3, ARC, ARCN1, ARF1, ARF3, ARF4, ARF5, ARF6, ARFGAP1, ARFGAP2, ARFGAP3, ARFGEF1, ARFGEF2, ARFIP1, ARFRP1, ARHGAP1, ARHGAP12, ARHGAP17, ARHGAP25, ARHGAP27, ARHGAP44, ARL1, ARL11, ARL14, ARL17A, ARL3, ARL4A, ARL4C, ARL4D, ARL5A, ARL5B, ARL5C, ARL6, ARL8B, ARR3, ARRB1, ARRB2, ASGR1, ASGR2, ATAD1, ATG3, ATG5, ATP13A2, ATP2A2, ATP2C1, ATP6AP1, ATP6V1H, ATP9A, ATP9B, ATXN2, AXL, AZU1, B2M, BACE1, BAIAP3, BBS1, BBS2, BCAP29, BCL2L1, BCR, BECN1, BECN2, BET1, BET1L, BICD1, BICD2, BIN1, BIN2, BIN3, BLK, BLOC1S1, BLOC1S2, BLOC1S6, BLTP1, BLZF1, BMP2K, BNIP1, BRSK1, BRSK2, BSN, BTBD8, BTBD9, BTK, C17orf75, C2, C2CD5, C3, C4A, C4B, C9orf72, CACFD1, CACNA1G, CACNA1H, CACNA1I, CACNB2, CACNG2, CACNG3, CACNG4, CACNG5, CACNG7, CACNG8, CADPS, CADPS2, CALCRL, CALM3, CALR, CALY, CAMK1D, CAMLG, CANX, CAP1, CARMIL1, CASK, CAV1, CAV2, CAV3, CBARP, CBL, CBLL1, CCDC22, CCDC91, CCDC93, CCL19, CCL2, CCL21, CCL3, CCL5, CCL8, CCR1, CCR2, CCZ1, CCZ1B, CD14, CD151, CD163, CD163L1, CD177, CD209, CD22, CD2AP, CD300A, CD300LF, CD302, CD320, CD36, CD47, CD5, CD5L, CD6, CD63, CD81, CD84, CD9, CD93, CDC42, CDC42SE1, CDC42SE2, CDH13, CDK16, CDK5, CDK5R1, CDK5R2, CDX2, CEACAM1, CEACAM4, CEBPE, CECR2, CEL, CEP19, CEP83, CES1, CFI, CFTR, CHGA, CHM, CHML, CHMP1A, CHMP2A, CHMP2B, CHMP3, CHMP4A, CHMP4B, CHMP4C, CHMP5, CHMP6, CHMP7, CHRNA5, CHRNA6, CHRNB3, CLASP1, CLASP2, CLCN3, CLCN5, CLEC10A, CLEC16A, CLEC4F, CLEC7A, CLEC9A, CLINT1, CLIP3, CLN3, CLN5, CLNK, CLSTN1, CLTA, CLTB, CLTC, CLTCL1, CLTRN, CLU, CMTM6, CNIH1, CNIH2, CNIH3, CNIH4, CNN2, CNR1, CNST, CNTN2, COG1, COG2, COG3, COG4, COG5, COG6, COG7, COG8, COLEC10, COLEC11, COLEC12, COMMD1, COPA, COPB1, COPB2, COPE, COPG1, COPG2, COPS5, COPZ1, COPZ2, CORO1A, CORO7, CPLANE2, CPLX1, CPLX2, CPLX3, CPLX4, CPNE1, CREB3L2, CRHBP, CRYBA1, CSK, CSNK1D, CSNK1E, CSNK1G1, CSNK1G2, CSNK1G3, CSPG5, CTAGE1, CTAGE15, CTAGE4, CTAGE6, CTAGE8, CTAGE9, CTBP2, CTNNB1, CTSL, CTTN, CUBN, CUL3, CXCL16, CXCL8, CXCR1, CXCR2, CYBA, CYTH1, CYTH2, CYTH3, DAB2, DBNL, DCLK1, DCTN1, DDC, DDI2, DENND10, DENND1A, DENND1B, DENND1C, DENND2A, DENND3, DENND5A, DGKD, DGKQ, DKK1, DLG4, DLL1, DMBT1, DMTN, DNAJC13, DNAJC28, DNAJC5, DNAJC6, DNER, DNM1, DNM3, DOC2A, DOC2B, DOCK1, DOCK2, DOP1A, DOP1B, DPY30, DPYSL2, DRD1, DRD2, DRD3, DRD4, DTNBP1, DTX3L, DVL1, DYSF, EEA1, EEF2K, EFNB2, EGF, EHBP1, EHD1, EHD2, EHD3, EHD4, EIF2AK1, EIPR1, ELANE, ELMO1, ELMO2, ELMO3, EMP2, ENDOU, ENPP1, ENPP2, ENTHD1, ENTR1, EPG5, EPHA3, EPHB2, EPN1, EPN2, EPN3, EPS15, EPS15L1, EQTN, ERC1, ERC2, ERGIC1, ERGIC2, ERGIC3, EVI5, EXOC1, EXOC1L, EXOC2, EXOC3, EXOC3L1, EXOC3L2, EXOC3L4, EXOC4, EXOC5, EXOC6, EXOC6B, EXOC7, EXOC8, EXPH5, EZR, F2RL1, FAM91A1, FBXL20, FCER1G, FCGR1A, FCGR2B, FCGRT, FCHO1, FCHO2, FCHSD2, FCN1, FCN2, FCN3, FER, FER1L5, FERRY3, FES, FGA, FGB, FGG, FGR, FHIP1B, FKBP15, FLNA, FLOT1, FMN2, FMR1, FNBP1, FNBP1L, FOLR1, FOLR2, FOXF1, FPR2, FUZ, FYN, GAB2, GABARAPL2, GAK, GAPVD1, GAS1, GAS6, GATA1, GATA2, GBF1, GCC2, GCGR, GDI1, GDI2, GGA1, GGA2, GGA3, GHR, GIPC1, GIT1, GNAI2, GNAI3, GOLGA2, GOLGA4, GOLGA5, GOLGA7, GOLPH3, GOLPH3L, GOLT1A, GOLT1B, GOPC, GOSR1, GOSR2, GP2, GPC3, GPIHBP1, GPR107, GPRASP1, GRB2, GREM1, GRIA1, GRIK5, GRIN3A, GRIP1, GRIP2, GRIPAP1, GRK2, GRK3, GRK4, GSG1L, GSN, GTF2H2, GULP1, H1-1, HAP1, HAVCR1, HCK, HEATR5A, HEATR5B, HFE, HGS, HHIPL1, HIP1, HIP1R, HLA-F, HMGB1, HMGXB4, HMOX1, HNRNPK, HOOK1, HOOK2, HOOK3, HPCA, HPS1, HPS4, HRAS, HSPA14, HSPA1A, HSPA1B, HSPA1L, HSPA2, HSPA6, HSPA8, HSPG2, HTR1B, HTR2A, HTR2B, HTT, HYAL3, HYOU1, ICAM3, ICAM5, IER3IP1, IFNG, IGF1R, IGF2R, IGL, IGLL1, IGLL5, IL10RA, IL13, IL13RA2, IL15, IL15RA, IL1B, IL1RAPL1, IL2RB, IL2RG, IL4, IL4R, ILDR1, INPP5F, INPPL1, INSR, INTU, IRAG2, IRF8, ITGA2, ITGA4, ITGAL, ITGAM, ITGAV, ITGB1, ITGB2, ITGB3, ITSN1, ITSN2, JAGN1, JMJD6, KALRN, KCNB1, KDELR1, KDELR2, KDELR3, KIF13A, KIF16B, KIF17, KIF1A, KIF1B, KIF1C, KIF3B, KIF5A, KIT, KLHL12, KLHL20, KLRC2, KLRF2, KRT18, KXD1, LAMP1, LAMTOR1, LAPTM4B, LAPTM5, LAT, LAT2, LDLR, LDLRAD3, LDLRAP1, LEP, LEPR, LEPROT, LEPROTL1, LGALS3, LGALS3BP, LGALS9, LGI3, LILRB1, LILRB4, LIMK1, LIN7A, LIN7B, LIN7C, LLGL1, LLGL2, LMAN1, LMAN1L, LMAN2, LMAN2L, LMBR1L, LMBRD1, LMTK2, LOC102723407, LOC102724971, LOC107984156, LOXL2, LOXL3, LOXL4, LRP1, LRP10, LRP12, LRP1B, LRP2, LRP3, LRP4, LRP5, LRP6, LRP8, LRPAP1, LRRK2, LRRTM1, LRRTM2, LRSAM1, LTAP1, LY75, LYAR, LYN, LYPLA1, LYST, M6PR, MACF1, MAGEL2, MAGI2, MAL2, MAP2K1, MAP2K2, MAP4K2, MAPK1, MAPK15, MAPK3, MAPK8IP1, MAPK8IP3, MAPKAPK2, MAPKAPK3, MARCHF2, MARCHF3, MARCO, MBL2, MBTPS1, MCFD2, MCTP1, MEGF10, MERTK, MESD, MET, MFGE8, MFSD2A, MGRN1, MIA2, MIA3, MIB1, MICAL1, MICAL3, MICALL1, MICALL2, MILR1, MKLN1, MLC1, MON1A, MON1B, MON2, MPPE1, MRC1, MRC2, MRGPRX2, MSN, MSR1, MST1R, MTM1, MTMR2, MTMR6, MTMR9, MVB12A, MYD88, MYH9, MYO18A, MYO1B, MYO1D, MYO1E, MYO1G, MYO5A, MYO5B, MYO6, MYO7A, NAPA, NAPB, NAPG, NBAS, NCALD, NCF2, NCF4, NCKAP1L, NCKIPSD, NDRG4, NECAB2, NECAP1, NECAP2, NEDD4, NEDD4L, NEU3, NEURL1B, NKD2, NKG7, NLGN1, NLGN2, NLGN3, NLGN4X, NLGN4Y, NLRP5, NME1, NOD2, NOSTRIN, NOTCH1, NR1H2, NR1H3, NR4A3, NRBP1, NRBP2, NRP1, NSF, NSG1, NSG2, NTF3, NUMB, OCIAD1, OCIAD2, OLR1, OPHN1, OPTN, OTOF, P2RX1, P2RX7, P2RY1, P2RY4, P2RY6, PACSIN1, PACSIN2, PACSIN3, PAK1, PCDHGA3, PCLO, PCSK9, PDCD6, PDCD6IP, PDLIM7, PDPK1, PEAR1, PECAM1, PEF1, PEG10, PFN2, PGAP1, PGBD1, PHAF1, PHETA1, PHETA2, PI4KB, PICALM, PICK1, PIGR, PIK3C2A, PIK3C3, PIK3CA, PIK3CB, PIK3CD, PIK3CG, PIK3R4, PIKFYVE, PINK1, PIP4K2A, PIP4K2B, PIP4P2, PIP5K1A, PIP5K1C, PITPNB, PKDCC, PLA2G3, PLA2G4E, PLA2G5, PLA2G6, PLA2R1, PLCG2, PLD1, PLD2, PLD4, PLEK, PLEKHJ1, PLEKHM1, PLIN3, PLPP3, PLPP4, PLSCR1, POPDC1, PPFIA3, PPP3CA, PPP3CB, PPP3CC, PPP6C, PPT1, PRAM1, PREB, PREPL, PRG4, PRKAA1, PRKAR1B, PRKCB, PRKCD, PRKCE, PRKCG, PRKCI, PRKD1, PRKN, PROM2, PRRT2, PRSS12, PRTN3, PSEN1, PSTPIP1, PTAFR, PTGDR, PTGDS, PTK2, PTPN23, PTPRC, PTPRJ, PTX3, PYCARD, RAB10, RAB11A, RAB11B, RAB11FIP1, RAB11FIP2, RAB11FIP3, RAB11FIP4, RAB11FIP5, RAB12, RAB13, RAB14, RAB15, RAB17, RAB1A, RAB1B, RAB20, RAB21, RAB22A, RAB25, RAB26, RAB27A, RAB27B, RAB29, RAB2B, RAB31, RAB32, RAB33B, RAB34, RAB35, RAB38, RAB39A, RAB39B, RAB3A, RAB3B, RAB3C, RAB3D, RAB3GAP1, RAB3IL1, RAB3IP, RAB41, RAB43, RAB4A, RAB4B, RAB5A, RAB5B, RAB5C, RAB6A, RAB6B, RAB6C, RAB6D, RAB7B, RAB8A, RAB8B, RAB9B, RABEP1, RABEP2, RABEPK, RABGAP1L, RABGEF1, RABIF, RAC1, RAC2, RACK1, RALA, RALBP1, RAMP1, RAMP2, RAMP3, RANGRF, RAP1A, RAP1B, RAPGEF4, RARA, RASGRP1, RASSF9, RBSN, RDX, REPS1, REPS2, RER1, REST, RGP1, RHOB, RHOBTB1, RHOBTB2, RHOBTB3, RHOG, RHOH, RHOJ, RHOQ, RHOU, RHOV, RIC1, RILP, RIMS1, RIMS2, RIMS3, RIMS4, RIN1, RIN2, RIN3, RINL, RINT1, RIT2, RNASEK, RNF126, RNF139, RNF157, RNF215, ROCK1, RP2, RPH3AL, RSPO1, RUBCN, RUBCNL, RUFY1, RUFY2, S100A10, S100A13, SAG, SAMD9, SAR1A, SAR1B, SCAMP1, SCAMP2, SCAMP3, SCAMP5, SCAP, SCARA3, SCARA5, SCARB1, SCARB2, SCARF1, SCARF2, SCFD1, SCFD2, SCIN, SCRIB, SCRN1, SCYL1, SCYL2, SDC1, SDC4, SDCBP, SDF4, SEC13, SEC16A, SEC16B, SEC22A, SEC22B, SEC22C, SEC23A, SEC23B, SEC23IP, SEC24A, SEC24B, SEC24C, SEC24D, SEC31A, SEC31B, SELE, SEPTIN1, SEPTIN2, SEPTIN4, SEPTIN5, SERPINE1, SFRP4, SFT2D1, SFT2D2, SFT2D3, SFTPD, SGIP1, SGSM2, SGSM3, SH3BP1, SH3BP4, SH3GL1, SH3GL2, SH3GL3, SH3KBP1, SHH, SIGLEC1, SIRPA, SIRPB1, SIRPG, SLAMF1, SLC10A7, SLC11A1, SLC17A6, SLC17A7, SLC17A8, SLC17A9, SLC18A1, SLC18A2, SLC1A1, SLC30A8, SLC32A1, SLC4A8, SLC66A2, SLC9B2, SMAP1, SMPD1, SMPD3, SNAP23, SNAP25, SNAP29, SNAP47, SNAP91, SNAPIN, SNCA, SNCB, SNCG, SNF8, SNPH, SNX1, SNX10, SNX12, SNX16, SNX17, SNX18, SNX19, SNX2, SNX27, SNX3, SNX32, SNX33, SNX4, SNX5, SNX6, SNX8, SNX9, SOD1, SORCS1, SORL1, SORT1, SOX30, SPACA3, SPAG9, SPG11, SPHK1, SPHK2, SPI1, SPIRE1, SPIRE2, SPTBN1, SPTBN2, SPTBN4, SQSTM1, SRC, SRCIN1, SRL, SRPX, SSC4D, SSC5D, STAB1, STAB2, STAM, STAP1, STEAP2, STEEP1, STON1, STON2, STX10, STX11, STX12, STX16, STX18, STX19, STX1A, STX1B, STX2, STX3, STX4, STX5, STX6, STX7, STX8, STXBP1, STXBP2, STXBP3, STXBP5, STXBP5L, STXBP6, SURF4, SV2A, SYCN, SYK, SYN1, SYN2, SYN3, SYNDIG1, SYNGR1, SYNGR2, SYNGR3, SYNJ1, SYNJ2, SYNRG, SYP, SYS1, SYT1, SYT10, SYT11, SYT12, SYT13, SYT15, SYT16, SYT17, SYT2, SYT3, SYT4, SYT5, SYT6, SYT7, SYT8, SYT9, SYTL1, SYTL2, SYTL3, SYTL4, SYTL5, TAFA4, TAMALIN, TAPBP, TBC1D10A, TBC1D10B, TBC1D10C, TBC1D14, TBC1D17, TBC1D20, TBC1D23, TBC1D4, TBC1D5, TBC1D8B, TEX261, TF, TFG, TFR2, TFRC, TGFBR2, TGFBRAP1, TGM2, TH, THBS1, TICAM2, TINAGL1, TLR2, TLR4, TM9SF4, TMED1, TMED10, TMED2, TMED3, TMED4, TMED5, TMED6, TMED7, TMED9, TMEM108, TMEM115, TMEM167A, TMEM167B, TMEM175, TMEM50A, TMEM50B, TMEM79, TMEM87A, TMEM87B, TMPRSS13, TMPRSS15, TMPRSS2, TMPRSS3, TMPRSS4, TMPRSS5, TNF, TNFAIP2, TNK2, TOM1, TOR1A, TPCN1, TPCN2, TPH1, TRAK1, TRAPPC1, TRAPPC10, TRAPPC11, TRAPPC12, TRAPPC2, TRAPPC2B, TRAPPC2L, TRAPPC3, TRAPPC3L, TRAPPC4, TRAPPC5, TRAPPC6A, TRAPPC6B, TRAPPC8, TRARG1, TREM2, TREX1, TRIM23, TRIM27, TRIM72, TRIP10, TRIP11, TRPV6, TSC2, TSG101, TSNARE1, TUB, TULP1, TUSC2, TVP23A, TVP23B, TVP23C, TXLNA, TXNDC5, TYRO3, TYROBP, UBE2O, UBE3A, UBQLN2, UBXN6, UEVLD, UNC119, UNC13A, UNC13B, UNC13C, UNC13D, USE1, USO1, USP20, USP33, USP6, USP6NL, USP7, UVRAG, VAMP1, VAMP2, VAMP3, VAMP4, VAMP5, VAMP7, VAV1, VAV2, VAV3, VCP, VEGFA, VIPAS39, VLDLR, VPS11, VPS13A, VPS13C, VPS16, VPS18, VPS25, VPS26A, VPS26B, VPS26C, VPS28, VPS29, VPS33A, VPS33B, VPS35, VPS35L, VPS36, VPS39, VPS41, VPS45, VPS4A, VPS4B, VPS50, VPS51, VPS52, VPS53, VPS54, VPS8, VPS9D1, VSNL1, VTA1, VTI1A, VTI1B, VTN, WAS, WASF1, WASF2, WASHC1, WASHC2A, WASHC2C, WASHC3, WASHC4, WASL, WDR11, WDR54, WDR81, WDR91, WHAMM, WIPI1, WNT3A, WNT5A, WNT7A, XKR4, XKR5, XKR6, XKR7, XKR8, XKR9, YES1, YIF1A, YIF1B, YIPF1, YIPF2, YIPF4, YIPF5, YIPF7, YKT6, ZDHHC2, ZFPL1, ZFYVE16, ZFYVE9, ZP3, ZP4, ZW10
Column: 41467_2022_32488_MOESM6_ESM.xlsx-S3A_Localization_GO_Markers-Unnamed_27
Caption: 2-to-5-fold (Fig. 1C). In contrast, influenza downregulates many MCS proteins by approximately 2-fold, and HCoV-OC4**3**  Supplementary Data 3

Genes (2205): AARS1, AATF, ABL1, ACAA2, ACAP2, ACE, ACER2, ACIN1, ACKR3, ACTC1, ACTN1, ACTN2, ACTN3, ACTN4, ACVR1, ACVR1B, ACVR1C, ACVR2A, ACVR2B, ACVRL1, ADA, ADAM17, ADAM8, ADAM9, ADAMTS12, ADAMTS20, ADAMTS3, ADAMTS7, ADAMTSL2, ADAMTSL4, ADAR, ADARB1, ADCY10, ADGRA2, ADIPOQ, ADISSP, ADM, ADNP, ADORA1, ADORA2A, ADRA1A, AEN, AGAP2, AGO4, AGT, AGTR2, AHCYL1, AHI1, AHR, AIF1, AIFM1, AIFM2, AIFM3, AIM2, AIMP1, AIMP2, AIPL1, AKAP1, AKAP12, AKR1B1, AKR1C3, AKT1, AKT1S1, AKT2, AKTIP, ALB, ALDH1A2, ALDH1A3, ALK, ALKBH1, ALOX12, ALOX15B, ALPK2, ALX3, ALX4, AMHR2, AMIGO2, ANGPT1, ANGPT2, ANGPT4, ANGPTL4, ANKLE2, ANKRD1, ANKRD13C, ANO6, ANP32A, ANP32B, ANP32E, ANXA3, ANXA4, ANXA5, APAF1, APBB1, APC, APEX1, API5, APIP, APLN, APLP1, APOE, APOH, APP, APPL1, APPL2, AQP1, AR, ARAF, AREL1, ARF4, ARF6, ARG1, ARG2, ARHGAP10, ARHGDIA, ARHGEF2, ARHGEF6, ARHGEF7, ARK2C, ARL6IP1, ARL6IP5, ARMC10, ARNT, ARRB2, ASAH2, ASCL1, ASIC2, ASNS, ASPN, ATAD3A, ATAD5, ATCAY, ATF2, ATF3, ATF4, ATF5, ATF6, ATG3, ATG4D, ATG5, ATG7, ATM, ATN1, ATOH1, ATP2A1, ATP2A3, ATP2B4, ATP5F1A, ATP7A, AURKA, AURKB, AVEN, AVP, AXIN1, AXL, AZU1, B4GALT1, BABAM2, BACE1, BAD, BAG1, BAG3, BAG4, BAG5, BAG6, BAIAP2, BAK1, BAMBI, BARD1, BARHL1, BAX, BBC3, BCAP29, BCAR1, BCL10, BCL11B, BCL2, BCL2A1, BCL2L1, BCL2L10, BCL2L11, BCL2L12, BCL2L13, BCL2L14, BCL2L15, BCL2L2, BCL3, BCL6, BCL7B, BCL7C, BCL9L, BCLAF1, BDKRB2, BDNF, BECN1, BEX2, BEX3, BFAR, BGLAP, BID, BIK, BIN1, BIRC2, BIRC3, BIRC5, BIRC6, BIRC7, BLCAP, BLID, BLK, BLOC1S2, BMF, BMP10, BMP15, BMP2, BMP4, BMP5, BMP6, BMP7, BMP8A, BMP8B, BMPER, BMPR1A, BMPR1B, BMPR2, BMX, BNIP1, BNIP2, BNIP3, BNIP3L, BNIPL, BOK, BRAF, BRAT1, BRCA1, BRCA2, BRMS1, BRSK2, BTC, BTG1, BTG2, BTK, BUB1, BUB1B, C19orf12, C1D, C1QBP, C3orf38, C6orf120, CAAP1, CADM1, CADM4, CALCA, CALHM2, CALM2, CALR, CAMK1D, CAMK2A, CAMK2D, CAPN10, CAPN13, CAPN2, CAPN3, CARD10, CARD11, CARD14, CARD16, CARD18, CARD6, CARD8, CARD9, CASK, CASP1, CASP10, CASP12, CASP14, CASP2, CASP3, CASP4, CASP5, CASP6, CASP7, CASP8, CASP8AP2, CASP9, CASR, CAST, CAT, CAV1, CAV2, CAV3, CBL, CBX4, CCAR1, CCAR2, CCBE1, CCL19, CCL2, CCL21, CCL3, CCL5, CCN1, CCN2, CCNA2, CCND2, CCNG1, CCR5, CCR7, CD109, CD14, CD160, CD2, CD24, CD248, CD27, CD274, CD28, CD38, CD3E, CD3G, CD40, CD40LG, CD44, CD5, CD5L, CD63, CD70, CD74, CDC34, CDC42, CDC73, CDCA7, CDH5, CDIP1, CDK1, CDK11A, CDK11B, CDK19, CDK5, CDK5R1, CDK5RAP3, CDKN1A, CDKN1B, CDKN1C, CDKN2A, CDKN2B, CDKN2D, CEACAM5, CEACAM6, CEBPB, CECR2, CEP57, CER1, CFDP1, CFL1, CFLAR, CGB3, CGB7, CHAC1, CHD8, CHEK1, CHEK2, CHI3L1, CHIA, CHL1, CHMP3, CHRD, CHRDL1, CHST11, CHURC1, CIAPIN1, CIB1, CIDEA, CIDEB, CIDEC, CILP, CIT, CITED1, CITED2, CKAP2, CLC, CLCF1, CLDN1, CLDN5, CLEC3B, CLEC5A, CLIP3, CLN3, CLN8, CLPTM1L, CLU, CNKSR3, CNR1, CNTF, CNTFR, COA8, COL1A1, COL1A2, COL2A1, COL3A1, COL4A2, COL4A3, COLEC11, COMP, COPS5, CORO1A, CORO1B, CPEB4, CPNE3, CPS1, CRADD, CRB2, CREB1, CREB3, CREB3L1, CREBBP, CRIM1, CRIP1, CRIPTO, CRK, CRKL, CRLF1, CRYAA, CRYAB, CRYBA1, CSF1R, CSF2, CSNK1D, CSNK2A1, CSNK2A2, CSRNP1, CSRNP2, CSRNP3, CSTF2, CTDSPL2, CTH, CTLA4, CTNNA1, CTNNB1, CTNNBL1, CTSB, CTSC, CTSD, CTSH, CTSL, CTTN, CUL1, CUL2, CUL3, CUL4A, CUL5, CX3CL1, CX3CR1, CXCL10, CXCL12, CXCL13, CXCL8, CXCR3, CXCR4, CYFIP1, CYFIP2, CYLD, CYP1B1, DAB2, DAB2IP, DAD1, DAND5, DAP, DAP3, DAPK1, DAPK2, DAPK3, DAPL1, DAXX, DBH, DCC, DCN, DCUN1D3, DDAH2, DDB1, DDC, DDIAS, DDIT3, DDIT4, DDRGK1, DDX20, DDX3X, DDX41, DDX42, DDX47, DDX5, DEDD, DEDD2, DELE1, DEPTOR, DFFA, DFFB, DHCR24, DHRS2, DIABLO, DICER1, DIDO1, DIO3, DIPK2A, DKK1, DKK3, DKKL1, DLC1, DLG5, DLL1, DLL4, DLX1, DLX5, DMPK, DNAAF10, DNAJA1, DNAJA3, DNAJB6, DNAJC10, DNAJC3, DNAJC5, DNASE1, DNASE1L3, DNASE2, DNASE2B, DNMT1, DNMT3A, DOCK1, DOCK8, DOK5, DPEP1, DPF1, DPF2, DPP8, DRAM1, DRAM2, DRAXIN, DRD3, DSG4, DSTYK, DTYMK, DUSP15, DUSP22, DUSP3, DUSP6, DUSP9, DUX4, DYNAP, DYNC1LI2, DYNLL1, DYRK2, DYRK3, E2F1, E2F2, E2F3, EAF2, EBAG9, ECSCR, ECT2, EDA2R, EDAR, EDN1, EDNRA, EDNRB, EEF1A1, EEF1A2, EEF1E1, EEF2K, EFNA1, EGLN2, EGLN3, EGR1, EGR3, EHD1, EHD4, EI24, EID2, EIF2AK2, EIF2AK3, EIF2B5, EIF2S1, EIF4A3, EIF5A, ELAPOR2, ELAVL4, ELK1, ELL3, ELMO1, ELMO2, ELMO3, EMC4, EMD, EMILIN1, EMILIN2, EN1, EN2, ENDOG, ENG, ENO1, EP300, EPB41L3, EPB41L5, EPHA2, EPHA7, EPN2, EPO, ERBB2, ERBB3, ERBB4, ERCC2, ERCC3, ERCC5, ERCC6, ERN1, ERN2, ERO1A, ERP29, ERRFI1, ESPL1, ESR1, ETV2, ETV6, EVA1A, EVI2B, EXOC5, EXOG, EXT1, EXT2, EYA1, EYA2, EYA3, EYA4, F2R, FABP1, FADD, FAF1, FAIM, FAIM2, FAM162A, FAM20C, FAM32A, FAM3B, FAM89B, FANK1, FAP, FAS, FASLG, FASTK, FASTKD2, FATE1, FBH1, FBN1, FBN2, FBXL15, FBXO10, FBXO11, FBXW7, FCMR, FEM1B, FER, FERMT1, FERMT2, FEZ1, FFAR4, FGA, FGB, FGF1, FGF10, FGF12, FGF16, FGF17, FGF18, FGF19, FGF2, FGF20, FGF21, FGF22, FGF23, FGF3, FGF4, FGF5, FGF6, FGF7, FGF8, FGF9, FGFBP1, FGFBP3, FGFR1, FGFR2, FGFR3, FGFR4, FGFRL1, FGG, FHIT, FHL2, FIBP, FIGNL1, FKBP1A, FKBP8, FLCN, FLNA, FLRT1, FLRT2, FLRT3, FLT1, FLT3, FLT4, FMN2, FMOD, FNDC4, FNIP1, FNIP2, FNTA, FOLR1, FOS, FOSL1, FOXA1, FOXB1, FOXC1, FOXC2, FOXD1, FOXE3, FOXH1, FOXL2, FOXO1, FOXO3, FOXP1, FOXQ1, FRS2, FRS3, FRZB, FSHB, FST, FSTL1, FSTL3, FURIN, FUT8, FUZ, FXN, FXR1, FYN, FZD1, FZD3, FZD4, FZD5, FZD9, G0S2, G2E3, G6PD, GAB1, GABARAP, GABRA5, GABRB2, GADD45A, GADD45B, GADD45G, GAL, GALNT3, GAPDH, GAREM1, GAS1, GAS2, GAS6, GATA1, GATA2, GATA3, GATA4, GATA5, GATA6, GBA1, GBE1, GCG, GCLC, GCLM, GCNT2, GDF1, GDF10, GDF15, GDF2, GDF3, GDF5, GDF6, GDF7, GDF9, GDNF, GFER, GFRA1, GFRAL, GGCT, GHITM, GHRL, GHSR, GIMAP8, GIPC1, GJB6, GLG1, GLI3, GLO1, GLRX2, GLS2, GML, GNAI2, GNAI3, GNGT1, GOLPH3, GPAM, GPC1, GPC3, GPER1, GPI, GPLD1, GPR65, GPRASP3, GPX1, GRAMD4, GRB10, GREM1, GREM2, GRIA4, GRID2, GRIK2, GRIK5, GRIN2A, GRINA, GRK5, GRM4, GRN, GSDMA, GSDME, GSK3A, GSKIP, GSN, GSTP1, GULP1, GZMA, GZMB, GZMH, GZMM, HAND2, HAP1, HAS1, HAS2, HAX1, HCAR2, HCK, HCLS1, HDAC1, HDAC2, HDAC3, HDAC6, HDGF, HELLS, HERPUD1, HES1, HES5, HEY2, HEYL, HFE, HGF, HGS, HHEX, HHIP, HIC1, HIF1A, HIF3A, HIGD1A, HIGD2A, HINT1, HINT2, HIP1, HIP1R, HIPK1, HIPK2, HIPK3, HIVEP1, HJV, HK2, HLA-G, HMGA2, HMGB1, HMGB2, HMGN5, HMOX1, HNF1B, HNRNPK, HOXA13, HOXA5, HPGD, HPN, HRAS, HRG, HRK, HS1BP3, HSF1, HSH2D, HSP90AA1, HSP90AB1, HSP90B1, HSPA1A, HSPA1B, HSPA5, HSPB1, HSPD1, HTATIP2, HTR2B, HTRA1, HTRA2, HTRA3, HTRA4, HTT, HYAL1, HYAL2, HYOU1, HYPK, IAPP, IBSP, ICAM1, ID1, ID3, IDO1, IER2, IER3, IER3IP1, IFI16, IFI27, IFI27L1, IFI27L2, IFI6, IFIT2, IFIT3, IFNA2, IFNB1, IFNG, IFT57, IGBP1, IGF1, IGF1R, IGF2R, IGFBP3, IHH, IKBKE, IKBKG, IKZF3, IL10, IL12A, IL12B, IL13, IL17A, IL17F, IL17RD, IL19, IL1A, IL1B, IL2, IL20RA, IL24, IL27RA, IL2RA, IL2RB, IL31RA, IL4, IL6, IL6R, IL6ST, IL7, IL7R, IL9, ILK, INCA1, ING2, ING3, ING4, ING5, INHBA, INHBB, INPP5D, INPP5K, INS, INSL3, INSR, IP6K2, IQGAP1, IRF1, IRF3, IRF5, IRF7, IRS2, ISL1, ITCH, ITGA1, ITGA3, ITGA4, ITGA5, ITGA6, ITGA8, ITGAM, ITGAV, ITGB1, ITGB1BP1, ITGB2, ITGB3, ITGB3BP, ITGB5, ITGB6, ITGB8, ITM2C, ITPKB, ITPRIP, IVNS1ABP, JADE1, JAG2, JAK2, JAK3, JCAD, JMY, JTB, JUN, KANK2, KAT2A, KCNB1, KCNC1, KCNC2, KCNIP3, KCNMA1, KDELR1, KDM1A, KDM2B, KDM5B, KDR, KHDC3L, KIDINS220, KIF14, KIF16B, KIF1B, KIFAP3, KITLG, KL, KLB, KLF11, KLF4, KLHL20, KLLN, KMT2A, KNG1, KNSTRN, KPNA1, KRAS, KREMEN1, KRIT1, KRT18, KRT20, LACRT, LALBA, LAMP3, LAMTOR5, LANCL1, LATS1, LATS2, LCK, LCMT1, LCN2, LDLRAD4, LEF1, LEFTY1, LEFTY2, LEMD2, LEMD3, LEP, LGALS1, LGALS12, LGALS13, LGALS14, LGALS16, LGALS2, LGALS3, LGALS7, LGALS9, LGMN, LHX1, LHX3, LHX4, LIG4, LILRB1, LIMS1, LIMS2, LMBR1L, LMNA, LOX, LPXN, LRG1, LRIT3, LRP2, LRP5, LRP6, LRP8, LRRC32, LRRK2, LTA, LTBP1, LTBP2, LTBP3, LTBP4, LTBR, LTF, LTK, LYN, LYPD3, MAD2L1, MADD, MAEA, MAEL, MAG, MAGEA3, MAGEA4, MAGED1, MAGEH1, MAGI2, MAGI3, MAL, MALT1, MAP1B, MAP1S, MAP2K3, MAP2K4, MAP2K5, MAP2K6, MAP2K7, MAP3K10, MAP3K11, MAP3K12, MAP3K20, MAP3K5, MAP3K7, MAP3K9, MAP4K4, MAPK1, MAPK14, MAPK3, MAPK7, MAPK8, MAPK8IP1, MAPK8IP2, MAPK8IP3, MAPK9, MAPKAPK2, MAPT, MARCHF7, MARS1, MAX, MAZ, MCL1, MCM2, MCM7, MDK, MDM2, MDM4, MECOM, MECP2, MED1, MEF2A, MEF2C, MEF2D, MEGF10, MEGF8, MEIS2, MEIS3, MELK, MEN1, MERTK, METTL21C, MGMT, MICAL1, MIEN1, MIF, MINDY3, MKNK2, MLH1, MLLT11, MMP2, MMP9, MMRN2, MNAT1, MNDA, MNT, MOAP1, MPO, MPV17L, MPZ, MRE11, MRPL41, MRPS30, MSH2, MSH6, MSTN, MSX1, MSX2, MT1G, MT3, MTCH1, MTCH2, MTDH, MTFP1, MTMR4, MTNR1B, MTOR, MTSS2, MUC1, MUL1, MX1, MXRA5, MYBBP1A, MYBL2, MYC, MYD88, MYDGF, MYO18A, MYO1C, MYOCD, MYOG, MZB1, NAA15, NAA16, NAA35, NAA38, NACC2, NAE1, NAIF1, NAIP, NANOS3, NAT8, NBL1, NBN, NCF1, NCK1, NCK2, NCKAP1, NCKAP1L, NCOA1, NCSTN, NDN, NDNF, NDST1, NDUFA13, NDUFAF4, NDUFS1, NDUFS3, NEDD4, NEFL, NEK6, NEO1, NES, NET1, NEURL1, NEUROD1, NF1, NF2, NFATC4, NFE2L2, NFKB1, NFKBIA, NGB, NGF, NGFR, NHERF1, NHLH2, NIBAN2, NISCH, NKX2-1, NKX2-5, NKX2-6, NKX3-1, NKX3-2, NLE1, NLK, NLRC4, NLRP1, NLRP12, NLRP2, NLRP2B, NLRP3, NME1, NME2, NME3, NME5, NME6, NOA1, NOC2L, NOD1, NOD2, NODAL, NOG, NOL3, NONO, NOP53, NOS1, NOS3, NOTCH1, NOTCH2, NOX1, NOX5, NPM1, NPNT, NPTN, NPTX1, NPY5R, NQO1, NR1H4, NR2E1, NR3C1, NR4A1, NR4A2, NRBP2, NREP, NRP1, NRP2, NRROS, NSG1, NSMAF, NSMF, NTF3, NTF4, NTN1, NTRK1, NTRK2, NTRK3, NTSR1, NUAK2, NUCLEOLIN, NUDT2, NUGGC, NUMA1, NUP62, NUPR1, NUS1, OGG1, OGT, OLFM1, OMA1, ONECUT1, ONECUT2, OPN3, OPRD1, OPRM1, ORMDL3, OSGIN1, OSR1, OTX2, OVOL2, OXR1, P2RX1, P2RX4, P2RX7, P2RY1, P4HB, PA2G4, PAEP, PAGE4, PAK1, PAK2, PAK3, PAK4, PAK5, PAK6, PALB2, PALS1, PANO1, PARK7, PARL, PARP1, PARP2, PAWR, PAX2, PAX3, PAX7, PAX8, PAX9, PBLD, PCDHGC3, PCDHGC4, PCDHGC5, PCGF2, PCID2, PCSK6, PCSK9, PDCD1, PDCD10, PDCD2, PDCD4, PDCD5, PDCD6, PDCD6IP, PDCD7, PDCL3, PDE1B, PDE2A, PDE3A, PDE6B, PDE8A, PDGFA, PDGFB, PDGFD, PDGFRA, PDGFRB, PDGFRL, PDIA3, PDK1, PDK2, PDK4, PDPK1, PDPN, PDX1, PEA15, PEG10, PEG3, PELI3, PELO, PENK, PERP, PF4, PGF, PHB1, PHB2, PHIP, PHLDA1, PHLDA2, PHLDA3, PHLPP1, PHOX2B, PIAS4, PIDD1, PIGT, PIH1D1, PIK3CA, PIK3CB, PIK3CD, PIK3CG, PIK3R1, PIM1, PIM2, PIM3, PIN1, PINK1, PIP, PIP5KL1, PITX3, PKHD1, PKN1, PKN2, PLA2G1B, PLA2G3, PLA2R1, PLAC8, PLAGL1, PLAGL2, PLAUR, PLCG1, PLEKHF1, PLEKHN1, PLEKHO2, PLK1, PLK2, PLK3, PLK5, PLSCR1, PLSCR3, PMAIP1, PMEPA1, PML, PNMA1, PNMA2, PNMA3, PNMA5, POLB, POR, POU3F3, POU3F4, POU4F1, POU4F2, POU4F3, PPARA, PPARD, PPARG, PPARGC1A, PPIA, PPID, PPIF, PPM1A, PPM1F, PPP1CA, PPP1R10, PPP1R13B, PPP1R13L, PPP1R15A, PPP1R9B, PPP2CA, PPP2CB, PPP2R1A, PPP2R1B, PPP2R2B, PPP2R5B, PPT1, PRAME, PRAMEF1, PRAMEF10, PRAMEF11, PRAMEF12, PRAMEF13, PRAMEF14, PRAMEF17, PRAMEF18, PRAMEF19, PRAMEF2, PRAMEF20, PRAMEF22, PRAMEF25, PRAMEF27, PRAMEF33, PRAMEF4, PRAMEF5, PRAMEF6, PRAMEF7, PRAMEF8, PRAMEF9, PRAP1, PRDM11, PRDM14, PRDM16, PRDM9, PRDX2, PRDX3, PRDX5, PRELID1, PRF1, PRKAA1, PRKAA2, PRKCA, PRKCB, PRKCD, PRKCE, PRKCG, PRKCH, PRKCI, PRKCQ, PRKCZ, PRKD1, PRKD2, PRKDC, PRKN, PRKRA, PRLR, PRMT2, PRNP, PROC, PRODH, PROK2, PROP1, PRR7, PRUNE2, PSEN1, PSEN2, PSG9, PSMD10, PSME3, PSMG2, PTCRA, PTEN, PTGFR, PTGIS, PTGS2, PTH, PTK2, PTK2B, PTMA, PTMS, PTP4A3, PTPA, PTPMT1, PTPN11, PTPN12, PTPN2, PTPN6, PTPRC, PTPRH, PTPRK, PTPRZ1, PTRH2, PTTG1IP, PUF60, PXN, PXT1, PYCARD, QARS1, QRICH1, RAB14, RAB35, RABEP1, RACK1, RAD21, RAD9A, RAF1, RAG1, RALB, RAMP2, RAP1A, RAP1GAP, RAPGEF1, RAPGEF2, RAPSN, RARA, RARB, RARG, RASA1, RASL11B, RASSF2, RASSF3, RASSF5, RASSF6, RASSF7, RB1, RB1CC1, RBCK1, RBM10, RBM25, RBM5, RBPJ, RBPMS2, RDX, RELA, RELT, REST, RET, RETREG1, RFFL, RFK, RFPL1, RGCC, RGL2, RGMA, RGMB, RGN, RHBDD1, RHOA, RHOB, RIPK1, RIPK2, RIPK3, RNF111, RNF122, RNF130, RNF144B, RNF152, RNF157, RNF183, RNF186, RNF216, RNF34, RNF41, RNPS1, ROBO1, ROBO2, ROCK1, ROCK2, ROR2, RPL10, RPL26, RPS27L, RPS3, RPS3A, RPS6, RPS6KA1, RPS6KA2, RPS6KA3, RPS6KB1, RPS7, RRAGA, RRAGC, RRM2B, RRN3, RRP1B, RRP8, RSL1D1, RTKN, RTKN2, RTL10, RTN4, RUNX2, RUNX3, RYBP, RYR2, S100A14, S100A8, S100A9, SACK1G, SAP18, SARM1, SAV1, SCG2, SCGB1A1, SCIN, SCN2A, SCRIB, SCRT2, SCUBE3, SCX, SDCBP, SDF2L1, SDIM1, SELENOK, SELENOS, SEMA3A, SEMA4D, SEMA5A, SEMA6A, SENP1, SEPTIN4, SERINC3, SERPINB13, SERPINB2, SERPINB9, SERPINE1, SET, SETX, SFN, SFPQ, SFRP1, SFRP2, SFRP4, SFRP5, SGK1, SGMS1, SGPL1, SGPP1, SH3GL2, SH3GLB1, SH3KBP1, SH3RF1, SH3RF2, SH3RF3, SHARPIN, SHB, SHC1, SHC4, SHCBP1, SHF, SHH, SHISA2, SHISA5, SHOC2, SHQ1, SIAH1, SIAH2, SIGMAR1, SIK1, SIN3A, SIRT1, SIRT2, SIRT4, SIRT5, SIVA1, SIX1, SIX3, SIX4, SKI, SKIL, SKOR1, SKOR2, SKP2, SLC1A1, SLC25A4, SLC25A5, SLC25A6, SLC27A4, SLC2A10, SLC30A10, SLC33A1, SLC35F6, SLC39A10, SLC39A5, SLC40A1, SLC46A2, SLC5A11, SLC5A8, SLC75A1, SLC7A11, SLC9A1, SLIT2, SLIT3, SLK, SLTM, SMAD1, SMAD2, SMAD3, SMAD4, SMAD5, SMAD6, SMAD7, SMAD9, SMNDC1, SMO, SMOC2, SMPD1, SMPD3, SMURF1, SMURF2, SNAI1, SNAI2, SNCA, SNCB, SNW1, SNX25, SNX6, SOCS2, SOCS3, SOD1, SOD2, SON, SORL1, SORT1, SOS1, SOST, SOSTDC1, SOX10, SOX11, SOX2, SOX4, SOX5, SOX6, SOX8, SOX9, SP100, SPART, SPDEF, SPHK1, SPHK2, SPI1, SPIN2B, SPINT1, SPINT2, SPINT3, SPRED1, SPRED2, SPRED3, SPRY1, SPRY2, SPRY3, SPRY4, SPTLC1, SQSTM1, SRA1, SRC, SRD5A1, SRGN, SRPK2, SRPX, SRSF6, SST, SSTR3, ST3GAL1, ST6GAL1, STAMBP, STAT1, STAT3, STAT5B, STEAP3, STIL, STK11, STK16, STK17A, STK17B, STK24, STK25, STK26, STK3, STK4, STK40, STMN2, STPG1, STRADB, STRAP, STUB1, STX4, STXBP1, STYXL1, SUDS3, SULF1, SULF2, SUPV3L1, SYAP1, SYCE3, SYCP2, SYNGAP1, SYVN1, TAB1, TAC1, TAF10, TAF6, TAF9, TAF9B, TAOK1, TAOK2, TAX1BP1, TBC1D7, TBX1, TBX2, TBX20, TBX3, TCF7L2, TCHP, TCIM, TCIRG1, TCL1A, TCP1, TCTN3, TEK, TENT5B, TERT, TEX11, TEX261, TFAP2A, TFAP2B, TFAP2D, TFAP4, TFDP1, TFPT, TFRC, TGFA, TGFB1, TGFB1I1, TGFB2, TGFB3, TGFBR1, TGFBR2, TGFBR3, TGFBR3L, TGFBRAP1, TGM2, TH, THBS1, THEM4, THOC1, THOC6, THRA, THRB, TIA1, TIAL1, TICAM1, TIGAR, TIMM50, TIMP1, TIMP3, TIPE1, TIPE2, TIPE3, TJP1, TLE1, TLE5, TLR2, TLR3, TLR4, TM2D1, TMBIM1, TMBIM4, TMBIM6, TMC8, TMEM100, TMEM102, TMEM108, TMEM109, TMEM117, TMEM14A, TMEM161A, TMEM204, TMEM214, TMEM219, TMF1, TMIGD1, TMPRSS6, TMTC4, TNF, TNFAIP1, TNFAIP3, TNFAIP6, TNFAIP8, TNFRSF10A, TNFRSF10B, TNFRSF10C, TNFRSF10D, TNFRSF11B, TNFRSF12A, TNFRSF18, TNFRSF19, TNFRSF1A, TNFRSF1B, TNFRSF21, TNFRSF25, TNFRSF6B, TNFRSF8, TNFRSF9, TNFSF10, TNFSF12, TNFSF14, TNFSF15, TNFSF18, TNFSF9, TNIP2, TNS4, TOB1, TOMM22, TOMM70, TOP2A, TOPAZ1, TOPORS, TOX3, TP53, TP53AIP1, TP53BP2, TP53INP1, TP63, TP73, TPD52L1, TPR, TPT1, TPX2, TRADD, TRAF1, TRAF2, TRAF3, TRAF3IP2, TRAF4, TRAF5, TRAF6, TRAF7, TRAIP, TRAP1, TREM2, TRIAP1, TRIB3, TRIM2, TRIM24, TRIM32, TRIM33, TRIM35, TRIM39, TRIM69, TRIM71, TRPC5, TRPV1, TSC2, TSC22D3, TSLP, TSPAN12, TSPO, TWF2, TWIST1, TWIST2, TWSG1, TXNDC12, TXNDC5, TXNIP, TYRO3, TYROBP, UACA, UBB, UBD, UBE2B, UBE2D1, UBE2D3, UBE2M, UBE2O, UBE2Z, UBE3A, UBE4B, UBQLN1, UCN, UCP2, UFL1, UFM1, UMODL1, UNC13B, UNC5A, UNC5B, UNC5C, UNC5D, UNG, URI1, USP15, USP17L1, USP17L10, USP17L11, USP17L12, USP17L13, USP17L15, USP17L17, USP17L18, USP17L19, USP17L2, USP17L20, USP17L21, USP17L22, USP17L24, USP17L3, USP17L4, USP17L5, USP17L7, USP17L8, USP27X, USP28, USP36, USP42, USP47, USP8, USP9X, USP9Y, UTP11, UXT, VASN, VCAM1, VCP, VDR, VEGFA, VEGFB, VEGFC, VEGFD, VEPH1, VHL, VIL1, VIP, VNN1, VPS35, VSTM2A, VSTM2L, VTCN1, VTN, VWC2, VWC2L, WASF1, WDR73, WFIKKN1, WFIKKN2, WFS1, WNK3, WNT1, WNT10A, WNT10B, WNT11, WNT2, WNT4, WNT5A, WNT7A, WRN, WT1, WWOX, XAF1, XBP1, XCL1, XDH, XIAP, XKR4, XKR5, XKR6, XKR7, XKR8, XKR9, XRCC2, YAP1, YARS1, YBX3, YES1, YME1L1, YWHAZ, ZBP1, ZBTB16, ZBTB7A, ZC3H12A, ZC3H8, ZC3HC1, ZDHHC16, ZDHHC17, ZDHHC3, ZEB1, ZEB2, ZFAND6, ZFHX3, ZFP36, ZFP36L1, ZFP36L2, ZFYVE9, ZMAT3, ZMIZ1, ZMPSTE24, ZMYND11, ZNF16, ZNF268, ZNF304, ZNF385A, ZNF385B, ZNF423, ZNF443, ZNF451, ZNF622, ZNF703, ZNF8, ZNF830, ZPR1, ZSWIM2, ZYX
Column: 41467_2022_32488_MOESM6_ESM.xlsx-S3A_Localization_GO_Markers-Unnamed_29
Caption: 2-to-5-fold (Fig. 1C). In contrast, influenza downregulates many MCS proteins by approximately 2-fold, and HCoV-OC4**3**  Supplementary Data 3

Paper: PMC9366835 (part 2 of 5)
